Source: Rummagene, which extracts columns of genes from supplementary tables. Genes are given as human symbols even where the study used another organism, and not in the table's order.

Genes (6): F2, F3, F5, F7, F9, F10
Column: v1.xml-Table_1-ID; v1.xml-Table_2-ID

Paper: PMC4687966
